Paper: PMC12465191
Source: Rummagene, which extracts columns of genes from supplementary tables. Genes are given as human symbols even where the study used another organism, and not in the table's order.

Column: 40249_2025_1370_MOESM1_ESM.docx-0-Cytokine; 40249_2025_1370_MOESM1_ESM.docx-1-Cytokine
Genes (10): IL17F, IL5, IL10, IL22, IL4, IL2, IL13, IL17A, IL9, IL6
